Paper: PMC8571627
Gene lists read by software from the paper's tables and supplementary files (Rummagene). Names were converted to human gene symbols, whatever the organism studied; row order is not kept.

Column: ECE3-11-15077.nxml--Gene
Caption: seven rapid evolutionary genes (LRTs, p < .05) in the HV, that is, the ND**1**  The rapidly evolving gene on vertebrates 13 mtDNA PCGs through branch modelATP6ATP8ND1ND2ND3ND4ND4LND5ND6COX1COX2COX3Cytb
Genes (12): MT-ATP6, MT-ATP8, MT-CO1, MT-CO2, MT-CO3, MT-ND1, MT-ND2, MT-ND3, MT-ND4, MT-ND4L, MT-ND5, MT-ND6
